Paper: PMC7155235 (part 1 of 2)
Source: Rummagene, which extracts columns of genes from supplementary tables. Genes are given as human symbols even where the study used another organism, and not in the table's order.

Column: mmc2.xlsx-Sheet1-Unnamed_2
Caption: various cellular processes, were altered more than 2-fold by either perturbation (Figure 5A and **Tables S1**)  Table S1. List of 3,214 Probes, Related to Figure 5A
Genes (2122): AADAT, AARS1, ABAT, ABCA1, ABCB9, ABCC10, ABCC2, ABCE1, ABCG2, ABHD17C, ABHD3, ABRAXAS1, ABTB3, ACAD8, ACADSB, ACAT2, ACCS, ACD, ACKR3, ACOT13, ACOT7, ACOX2, ACP5, ACSF2, ACSL1, ACSL3, ACTA2, ACTN1, ACYP1, ACYP2, ADAM12, ADAM19, ADAMTS15, ADAMTS3, ADARB1, ADCY3, ADCY9, ADD3, ADGRF1, ADGRG6, ADGRL4, ADISSP, ADM, ADRB2, AEN, AFAP1, AGA, AGO2, AGO4, AGPAT3, AHCYL2, AHNAK2, AHRR, AIF1L, AJAP1, AJUBA, AK1, AK2, AK3, AKAP1, AKAP12, AKR1B10, ALCAM, ALDH1A3, ALDH1B1, ALDH1L2, ALDH2, ALDH3B1, ALDH5A1, ALDH6A1, ALDOA, ALDOC, ALG6, ALKBH8, ALYREF, AMIGO2, AMMECR1, AMOTL1, ANAPC16, ANGPTL4, ANK3, ANKH, ANKRD1, ANKRD37, ANKRD44, ANLN, ANOS1, ANP32A, ANP32E, ANTXR2, ANXA10, ANXA4, ANXA9, AP1S2, APBB2, APH1B, APOBEC3B, APOBEC3G, AQP3, AQP4, ARF6, ARHGAP12, ARHGAP19, ARHGAP21, ARHGAP24, ARHGAP26, ARHGAP44, ARHGEF28, ARHGEF37, ARHGEF6, ARID5B, ARIH2, ARL1, ARL13B, ARL15, ARL4C, ARL6IP5, ARL6IP6, ARLN, ARMC9, ARMCX3, ARNT2, ARRDC3, ARRDC4, ARSD, ART3, ASF1B, ASNS, ASPH, ASPM, ASS1, ASXL1, ATAD2, ATAD3B, ATAD5, ATF3, ATF6, ATG12, ATIC, ATOH8, ATOSA, ATP10D, ATP11C, ATP1B1, ATP2B1, ATP2B4, ATP8B3, ATXN1L, AUNIP, AURKA, AURKB, AUTS2, B3GNT5, B4GALT6, BAG3, BAG4, BAIAP2L1, BAMBI, BANK1, BARD1, BASP1, BAX, BAZ2B, BBS1, BBS2, BCAR3, BCAT1, BCCIP, BCHE, BCL2L1, BCL2L11, BDNF, BEX2, BGN, BHLHE40, BHLHE41, BICD1, BID, BIRC5, BKGD, BLCAP, BLM, BLTP3A, BLVRB, BMF, BMP2, BMP8B, BNIP3, BNIP3L, BOP1, BORA, BORCS7, BRCA1, BRI3BP, BRIP1, BRIX1, BST1, BTBD19, BTG2, BTG3, BUB1, BUB1B, BUB3, BYSL, BZW1, C12orf76, C19orf33, C1R, C1RL, C1orf198, C1orf54, C1orf56, C22orf39, C3, C4orf33, C5orf34, C6orf120, C6orf141, C6orf89, C9orf40, CA9, CACYBP, CADM1, CADM4, CAMK4, CAMTA2, CAP2, CAPRIN2, CAPS, CARD10, CASP3, CAV1, CBLB, CBR3, CBS, CBX2, CBX3, CCDC102B, CCDC138, CCDC28B, CCDC3, CCDC59, CCDC86, CCDC92, CCL2, CCN1, CCN2, CCNA2, CCNB1, CCNB2, CCND1, CCND3, CCNDBP1, CCNE1, CCNE2, CCNF, CCNG2, CCNH, CCNYL1, CD24, CD276, CD2AP, CD55, CD58, CD59, CD74, CD96, CD99L2, CDC14B, CDC25A, CDC42EP2, CDC42EP3, CDC42EP5, CDC42SE1, CDC45, CDC6, CDC7, CDCA2, CDCA3, CDCA4, CDCA5, CDCA7, CDCA7L, CDCA8, CDCP1, CDH10, CDH11, CDH12, CDH19, CDH2, CDH6, CDK1, CDK19, CDK2, CDKN1A, CDKN2C, CDKN2D, CDKN3, CDT1, CEBPB, CEBPG, CELF2, CELSR2, CEMIP, CEMIP2, CENPA, CENPE, CENPF, CENPH, CENPK, CENPL, CENPM, CENPN, CENPQ, CENPU, CENPW, CEP120, CEP135, CEP152, CEP41, CEP55, CEP76, CEP78, CERT1, CFAP263, CFI, CHAC1, CHAC2, CHAF1A, CHCHD4, CHEK1, CHFR, CHIC1, CHML, CHMP4C, CHN1, CHRDL1, CHRNA9, CHST11, CHST3, CHSY1, CHTOP, CHURC1, CIP2A, CIRBP, CITED2, CITED4, CKAP2, CKAP2L, CKB, CKLF, CKS1B, CKS2, CLIC3, CLIP4, CLN5, CLN6, CLU, CMBL, CMTM3, CMTM7, CNN3, CNOT9, CNP, COA7, COL13A1, COL16A1, COL21A1, COL4A5, COL5A1, COL5A2, COL5A3, COL9A2, COL9A3, COPZ2, CORO1B, COTL1, CPAP, CPD, CPS1, CRACD, CREBRF, CRELD1, CRISPLD1, CRISPLD2, CRYAB, CRYBG3, CRYGS, CRYL1, CSE1L, CSGALNACT1, CSNK1E, CSPG4, CSRP2, CTDSP2, CTH, CTHRC1, CTPS1, CTSA, CTSC, CTSD, CTSF, CTSK, CUX1, CXADR, CXCL1, CXCL10, CXCL14, CXCL8, CXXC5, CYB5D2, CYB5R2, CYBRD1, CYFIP2, CYP1B1, CYP27B1, CYTH2, DACT1, DALRD3, DARS1, DARS2, DAZAP1, DBF4, DBP, DCAF7, DCBLD1, DCBLD2, DCK, DCLRE1B, DCPS, DCT, DCTPP1, DDB2, DDIAS, DDIT3, DDIT4, DDR2, DDX18, DDX20, DDX21, DDX39A, DDX46, DDX5, DDX55, DDX60, DECR1, DEGS1, DEK, DENND2A, DENND6A, DENR, DEPDC1, DEPDC1B, DEPTOR, DGKA, DGLUCY, DHFR, DHRS1, DHRS13, DHRS2, DHX15, DHX9, DIAPH1, DIAPH3, DIO2, DKK1, DKK3, DLAT, DLC1, DLGAP5, DMRT2, DNA2, DNAAF2, DNAJA1, DNAJB2, DNAJB9, DNAJC1, DNAJC30, DNAJC4, DNASE2, DNMBP, DNMT1, DOCK11, DPP7, DPY19L1, DPY19L3, DRAM1, DRC8, DSC2, DSCC1, DSEL, DSG2, DSN1, DSP, DST, DTL, DTYMK, DUS3L, DUS4L, DUSP10, DUSP16, DUSP23, DUSP3, DUSP4, DUSP5, DUSP6, DUSP7, DUT, DYNC2I2, DZIP3, E2F3, E2F7, E2F8, EBNA1BP2, EBP, ECH1, ECHDC2, ECM1, ECM2, ECT2, EDIL3, EEF1A1, EEF1A2, EEIG1, EEIG2, EFCAB14, EFEMP1, EFEMP2, EFHD2, EFNB2, EFNB3, EGLN1, EHD1, EIF2S1, EIF4E, EIF4EBP1, EIF5, EIF5A2, ELF3, ELK3, ELL2, ELOVL6, EME2, EMG1, EMP1, EMP2, ENC1, ENDOD1, ENO1, ENO2, ENOPH1, ENPP2, ENTPD4, ENTPD7, EPHA2, EPHA3, EPHX1, ERBB3, ERCC6L, ERMP1, ERO1A, ERO1B, ERRFI1, ESCO2, ESF1, ESPL1, ETFRF1, ETV1, ETV4, ETV5, EVA1A, EVC, EXO1, EXOC3, EXOSC2, EXOSC3, EXOSC4, EXOSC5, EXOSC8, EXOSC9, EYA1, EYA4, EZH2, F11R, F2R, F2RL1, F2RL2, FADS3, FAIM, FAM114A1, FAM13B, FAM168B, FAM169A, FAM171A1, FAM20C, FAM216A, FAM217B, FAM222B, FAM228B, FAM229B, FAM234A, FAM241A, FAM3C, FAM78B, FANCD2, FANCG, FANCI, FAR2, FARSA, FARSB, FASN, FAT3, FAXDC2, FBL, FBN1, FBXL2, FBXL20, FBXL5, FBXO2, FBXO45, FBXO5, FBXO6, FBXW7, FDXR, FEM1C, FEN1, FERMT1, FEZ1, FGF1, FGF13, FGFR1, FGFR3, FGFRL1, FHDC1, FHIP2A, FHL2, FIG4, FIGNL1, FIRRM, FJX1, FKBP1B, FKBP4, FKBP5, FKBP9, FLRT3, FLT1, FLVCR1, FNBP1L, FNDC3B, FNIP2, FOLR1, FOSL1, FOSL2, FOXC2, FOXD1, FOXD3, FOXM1, FOXP1, FREM2, FRMD3, FRMD4A, FRMD5, FSCN1, FST, FSTL1, FSTL3, FTH1, FTSJ1, FUBP1, FUS, FYN, FZD1, FZD7, FZD8, G2E3, G3BP1, GABARAP, GABARAPL1, GABPB1, GABRB1, GADD45B, GALNT14, GALNT2, GALT, GART, GAS2L3, GAS7, GASK1B, GBP1, GCH1, GCNT1, GDA, GDNF, GDPD3, GEM, GEMIN2, GEMIN4, GFPT2, GGCT, GGH, GINS1, GINS2, GINS4, GJA3, GKAP1, GLB1, GLI3, GLIPR1, GLIS3, GLMP, GLS, GMNN, GMPR2, GMPS, GNAS, GNB4, GNE, GNG2, GNG4, GNL2, GNPTG, GNS, GOLGA8A, GPANK1, GPATCH4, GPC1, GPC6, GPCPD1, GPD2, GPN3, GPNMB, GPR137B, GPR157, GPRC5A, GPRC5B, GPSM2, GPT2, GPX3, GPX8, GRAMD1B, GRIK2, GRK5, GRN, GRPEL1, GSAP, GSKIP, GSTA4, GSTT1, GTPBP4, GTSE1, GXYLT2, GYPC, H1-2, H2AC6, H2AX, H2AZ1, H2BC12, H2BC12L, H2BC21, H2BC5, H2BC9, H3C10, HADH, HAGHL, HAPLN1, HAS3, HAUS1, HAUS2, HAUS6, HAUS7, HBE1, HBEGF, HBP1, HCFC1R1, HDAC5, HDAC9, HDHD2, HDIP1, HECW2, HEG1, HELLS, HELZ2, HERC6, HEXA, HEY1, HGSNAT, HHEX, HILPDA, HIPK3, HIRIP3, HIVEP3, HJURP, HK2, HKDC1, HLA-A, HLA-B, HLA-C, HLA-DMA, HLA-DMB, HLA-DOA, HLA-DPA1, HLA-DPB1, HLA-DQB1, HLA-DRA, HLA-DRB4, HLA-E, HLA-F, HMG20B, HMGA1, HMGA2, HMGB1, HMGB2, HMGB3, HMGCL, HMGCS2, HMMR, HMOX1, HNRNPA2B1, HNRNPAB, HNRNPC, HNRNPD, HNRNPDL, HNRNPF, HNRNPH1, HNRNPH3, HNRNPM, HNRNPU, HOOK2, HOXA3, HOXA4, HPSE, HRAS, HS3ST3A1, HS3ST3B1, HSD17B8, HSPA14, HSPA4, HSPB3, HSPB8, HSPE1, HSPG2, HSPH1, HTATIP2, HTRA1, HYCC1, HYLS1, ICAM1, ICMT, ID2, ID3, IDH1, IER3, IFFO1, IFI44L, IFI6, IFIT1, IFIT2, IFIT3, IFITM1, IFITM10, IFNGR2, IFRD1, IFRD2, IGF2BP3, IGFBP3, IGFBP4, IGFBP5, IGFBP6, IGIP, IKBIP, IL10RB, IL11, IL11RA, IL13RA2, IL17RD, IL1A, IL1RAPL1, IL24, IL33R, IL4R, IL6R, ILF3, IMP3, IMP4, INAFM1, INAVA, INCENP, ING4, INHBA, INHBE, INPP4B, INPP5F, INPPL1, IPO5, IQGAP2, IQGAP3, IRAK2, IRF2BP2, IRF7, IRF9, IRS2, IRX1, IRX3, ISG15, ISG20, ISYNA1, ITGA1, ITGA2, ITGA4, ITGA6, ITGB3, ITGB5, ITGB8, ITM2B, ITPRIP, IVNS1ABP, JAG1, JAZF1, JDP2, JMJD6, JPH1, JPT1, JUN, JUND, KAT2B, KATNAL1, KAZALD1, KBTBD2, KCNAB1, KCNJ2, KCNMA1, KCNN4, KCNS3, KCTD15, KCTD3, KIAA0040, KIAA0232, KIAA0319L, KIAA1549L, KIF11, KIF13A, KIF13B, KIF14, KIF15, KIF18A, KIF18B, KIF20A, KIF20B, KIF22, KIF23, KIF2C, KIF4A, KIF9, KIFC1, KITLG, KIZ, KLF10, KLF13, KLF2, KLF3, KLF4, KLF6, KLF9, KLHDC8B, KLHL24, KLHL7, KMT5A, KNL1, KNSTRN, KPNA2, KPNB1, KRCC1, KRT13, KRT14, KRT15, KRT18, KRT222, KRT6B, KRT7, KRT80, KRT81, KYNU, LAMP2, LARP6, LATS2, LBR, LCORL, LCTL, LDHA, LDLR, LEF1, LEMD1, LEPROT, LETM1, LETMD1, LGALS3BP, LGALS8, LGR4, LIF, LIG1, LIG4, LIMK2, LIN28B, LIN9, LIPA, LITAF, LMCD1, LMNB1, LMNB2, LMO3, LMO4, LOC728392, LOXL3, LPIN1, LPP, LPXN, LRATD2, LRBA, LRIG3, LRP4, LRP8, LRR1, LRRC15, LRRC59, LRRFIP1, LSAMP, LSM14A, LSM2, LSM5, LTAP1, LTV1, LUM, LURAP1L, LY6K, LY96, LYAR, LYST, LYZ, LZTS2, LZTS3, MAB21L1, MACROH2A1, MAD2L1, MAF, MAFB, MAFF, MAGED1, MAGED2, MAGOHB, MALT1, MAML2, MAML3, MAN2A2, MAN2B1, MAN2B2, MANSC1, MAP1B, MAP1LC3A, MAP1LC3C, MAP2, MAP4, MAPK8IP3, MARCHF4, MARCKS, MASTL, MAVS, MCC, MCFD2, MCL1, MCM10, MCM2, MCM3, MCM4, MCM5, MCM6, MCM7, MCM8, MCMBP, MCUB, MCUR1, MDC1, MDK, MDM2, MED28, MEF2C, MEGF8, MELK, MEOX2, MET, METRN, METTL1, MFSD12, MFSD2A, MFSD6, MGLL, MGP, MIB1, MICAL2, MIMS1, MIMS2, MINDY2, MIS18A, MIS18BP1, MITF, MKI67, MLKL, MLPH, MMD, MME, MMP1, MMP15, MMP19, MMP2, MMP24OS, MND1, MOCOS, MOK, MOV10, MOXD1, MPHOSPH6, MPP7, MPRIP, MR1, MRAS, MRC2, MRE11, MRPL17, MRPL32, MRPS12, MRPS30, MRTO4, MSANTD2, MSH2, MSH6, MSN, MSRB2, MSX1, MT-CO1, MT-ND6, MT1F, MT1G, MT1H, MT1HL1, MT1X, MT2A, MTAP, MTERF3, MTF1, MTFP1, MTFR1, MTFR2, MTG1, MTHFD1, MTHFD2, MTMR12, MUC1, MVP, MX1, MYADM, MYBBP1A, MYBL1, MYBL2, MYC, MYL5, MYL9, MYLIP, MYLK, MYO19, MYO1E, MYRF, N4BP2, NAA15, NAA25, NACC2, NADSYN1, NAF1, NALF1, NAMPT, NAPEPLD, NASP, NAT14, NATD1, NAV3, NBL1, NCALD, NCAPD2, NCAPD3, NCAPG, NCAPG2, NCAPH, NCEH1, NCK2, NCOA1, NCOA2, NCSTN, NDC1, NDC80, NDRG1, NDRG4, NDUFAF4, NEBL, NECTIN2, NEDD4L, NEFL, NEIL3, NEK2, NEK6, NEMP1, NET1, NETO2, NEU1, NEXN, NF2, NFE2, NFE2L3, NFIB, NFIL3, NFYA, NGEF, NGFR, NHS, NHSL1, NIBAN1, NIBAN2, NICN1, NID1, NINJ1, NIP7, NISCH, NKIRAS1, NLRX1, NME3, NME7, NMNAT2, NMU, NOC3L, NOL4L, NOLC1, NOM1, NOP16, NOP58, NOTCH1, NPAS2, NPR3, NQO1, NR2F1, NRBP2, NREP, NRIP1, NRM, NRN1, NRP1, NRP2, NSD2, NSMCE4A, NT5E, NTMT1, NTRK2, NUAK1, NUDCD1, NUDT1, NUDT15, NUF2, NUFIP1, NUP107, NUP155, NUP205, NUP35, NUP50, NUP58, NUP62, NUPR1, NUSAP1, NXT1, OAF, OAS1, ODAD2, ODF2, OGFR, OGFRL1, OIP5, OLFML2A, OLFML3, OPTN, OR51B4, ORAI3, ORC1, ORC6, ORMDL3, OSBPL7, OSMR, OSTM1, OTUD6B, P3H2, PA2G4, PABPC1L, PABPN1, PAICS, PAIP1, PAK1IP1, PALLD, PAPPA, PAQR4, PAQR6, PAQR8, PARP2, PARP9, PARPBP, PAWR, PAXBP1, PBK, PBX1, PBXIP1, PCDH10, PCDH17, PCDH18, PCDH20, PCDH7, PCDHB16, PCDHB5, PCDHB7, PCGF6, PCK2, PCLAF, PCLO, PCMTD1, PCNA, PCOLCE2, PCSK5, PCYOX1L, PCYT1A, PDCD2L, PDE1C, PDE4B, PDK1, PDK4, PDLIM3, PDLIM4, PDP1, PDP2, PDSS1, PDZD2, PDZRN3, PEAK1, PEX11A, PEX39, PFAS, PFKFB3, PFKP, PGAM5, PGAP3, PGAP6, PGK1, PGM2, PGM2L1, PHC2, PHF10, PHF11, PHF19, PHF21A, PHGDH, PHKA1, PHLDA1, PHLDA2, PHLDA3, PHPT1, PHYH, PI15, PIGA, PIGW, PIK3C2B, PIK3R1, PIK3R3, PIMREG, PINK1, PITPNC1, PITPNM3, PITX2, PKIB, PKNOX2, PKP4, PLA2G15, PLAC8, PLAT, PLAUR, PLCB1, PLCD1, PLCE1, PLD3, PLD6, PLEKHA1, PLEKHG4, PLK2, PLK4, PLP1, PLP2, PLPP1, PLPP3, PLPPR2, PLS1, PLTP, PLXDC2, PLXNB2, PM20D2, PMAIP1, PMEPA1, PMM1, PMP22, PNN, PNO1, PNP, PNPT1, PNRC1, POGK, POLA1, POLA2, POLD1, POLD3, POLE2, POLE3, POLK, POLQ, POLR1B, POLR1C, POLR1G, POLR2D, POLR3G, POLR3K, POMGNT1, POMP, POP7, POPDC1, POSTN, PPARG, PPARGC1B, PPAT, PPFIBP1, PPIC, PPIH, PPM1K, PPP1CC, PPP1R18, PPP1R1B, PPP2R2B, PPP3CA, PPP3CB, PPP6C, PRAF2, PRAG1, PRC1, PRCP, PRELID3B, PRIM1, PRKAR1A, PRKAR2B, PRKCE, PRKD1, PRMT2, PRMT2IP, PRMT5, PROS1, PROSER2, PRPF4, PRPS1, PRPS2, PRR11, PRR16, PRR3, PRRX1, PRSS23, PRSS33, PRUNE2, PSAP, PSAT1, PSIP1, PSMC3IP, PSMD11, PSMG1, PSPH, PSRC1, PTBP1, PTCH1, PTEN, PTGES, PTGFRN, PTHLH, PTMA, PTN, PTPN12, PTPRD, PTPRO, PTPRZ1, PTS, PTTG1, PTX3, PUM3, PUS1, PUS7, PVR, PWP2, PXDN, PXN, PXYLP1, PYGB, PYGL, PYROXD2, QKI, QPCT, QTMAN, QTRT2, RAB24, RAB26, RAB30, RAB39B, RAB3B, RAB40B, RAB7B, RACGAP1, RAD1, RAD18, RAD51, RAD51AP1, RAD54B, RAD54L, RAI14, RALGDS, RAN, RANBP1, RAPH1, RASA3, RASSF4, RBBP4, RBBP6, RBBP8, RBKS, RBM12, RBM4, RBM47, RBM8A, RBMS2, RBP4, RBPJ, RBPMS, RCC1, RCL1, RDX, RECK, REEP4, RELL1, RETREG1, RFC2, RFC3, RFC4, RFC5, RFK, RFLNB, RFTN1, RFWD3, RFXAP, RGS10, RGS2, RGS4, RHBDF1, RHNO1, RHOB, RHOBTB3, RHOC, RHOF, RHOQ, RHOU, RIF1, RIN2, RIT1, RMDN2, RMI1, RMI2, RNASEH1, RNASEH2A, RNASEL, RNF126, RNF138, RNF150, RNF182, RNF187, RNF38, ROBO1, ROBO4, ROPN1, ROPN1B, ROR1, RPA2, RPA3, RPF2, RPL22L1, RPL31, RPP25, RPS27L, RPS6KA1, RRAS, RRM1, RRM2, RRM2B, RRP1, RRP15, RRP9, RRS1, RSRP1, RUNX2, RUNX3, RUVBL1, RUVBL2, RXRA, RYK, S100A1, S100A2, S100B, S100P, SAAL1, SACK1D, SALL1, SAMD11, SAMD4A, SAMD9L, SAMHD1, SAPCD2, SASH1, SAT1, SATB1, SAV1, SCAMP1, SCARA5, SCARB2, SCG5, SCML1, SCRG1, SCUBE3, SDC1, SDC3, SDE2, SDF2L1, SDSL, SEC62, SECTM1, SEH1L, SEL1L3, SELENOI, SELENOM, SEMA3A, SEMA3B, SEMA3C, SEMA7A, SEPHS1, SERBP1, SERINC5, SERPINA3, SERPINB7, SERPINB8, SERPINE1, SERPINF1, SERPINI1, SERTAD4, SESN1, SESN2, SESN3, SEZ6L2, SFRP1, SFXN1, SFXN2, SGK1, SGMS2, SGO2, SGPL1, SGSM3, SH2B3, SH2D1B, SH2D4A, SH3BGRL, SH3BP4, SH3D19, SHB, SHC3, SHCBP1, SHISA2, SHMT2, SHROOM2, SHTN1, SIAE, SIDT2, SINHCAF, SIPA1L2, SIRT1, SIX5, SKA2, SKA3, SKP2, SLBP, SLC11A2, SLC14A1, SLC16A4, SLC16A7, SLC19A1, SLC1A1, SLC1A4, SLC20A1, SLC22A4, SLC23A2, SLC24A1, SLC25A15, SLC25A19, SLC25A32, SLC25A37, SLC25A44, SLC26A2, SLC27A3, SLC29A1, SLC2A12, SLC2A3, SLC35B3, SLC35F1, SLC35G1, SLC35G2, SLC36A4, SLC37A3, SLC38A1, SLC39A11, SLC39A14, SLC43A3, SLC44A2, SLC45A3, SLC50A1, SLC5A3, SLC5A6, SLC5A7, SLC6A15, SLC7A1, SLC7A11, SLCO4A1, SLF1, SLFN11, SLFN5, SLITRK5, SLITRK6, SMAD3, SMAD9, SMAGP, SMARCD3, SMC2, SMC3, SMC4, SMIM14, SMOX, SMPD1, SMURF2, SNAI2, SNAPC1, SNN, SNRPA, SNRPA1, SNRPB, SNRPB2, SNRPD1, SNRPF, SNX10, SNX13, SNX16, SNX18, SNX21, SNX5, SNX8, SOCS2, SOCS6, SOD2, SORBS1, SOX11, SOX12, SOX13, SOX2, SOX4, SPACA9, SPAG5, SPATA6, SPATS2L, SPC24, SPC25, SPDL1, SPG11, SPIN4, SPOPL, SPP1, SPRED1, SPRED2, SPRY2, SPRY4, SPSB2, SRM, SRRT, SRSF1, SRSF3, SRSF6, SRSF7, SS18L2, SSB, SSBP2, SSH1, SSR1, SSRP1, SSUH2, ST3GAL4, ST6GALNAC2, ST8SIA4, STAG1, STAMBP, STAMBPL1, STARD13, STARD7, STAT2, STAT3, STC1, STIL, STIP1, STK17A, STK40, STMN1, STON1, STRN3, STX1A, STX7, SULF1, SULT1A1, SULT1A2, SULT1C2, SUMF1, SURF2, SUSD6, SUV39H1, SUV39H2, SVIL, SVIP, SYBU, SYNC, SYNCRIP, SYNE3, SYNGR3, SYNJ2, SYNPO, SYNRG, SYT1, SYT11, SYT14, SYTL1, SYTL2, SYTL5, TAC1, TACC1, TACC3, TAF1A, TAF4B, TAF5, TANC2, TASOR, TBC1D31, TBCK, TBL1X, TBX3, TCF19, TCF25, TCF4, TCN1, TCOF1, TEAD4, TECPR1, TECPR2, TENM2, TENM3, TENT5A, TEX30, TFAM, TFAP2A, TFAP2B, TFAP2C, TFB1M, TFDP1, TFF2, TFPI2, TGFA, TGFBR2, TGM2, THBS1, THBS3, THOP1, THRB, THSD4, TIMELESS, TIMM8A, TIMP2, TIMP3, TINAGL1, TIPARP, TIPIN, TJP2, TK1, TLCD2, TLCD3A, TLNRD1, TLR3, TLR4, TM4SF1, TM4SF18, TMCC1, TMEM100, TMEM106B, TMEM117, TMEM120A, TMEM132A, TMEM138, TMEM158, TMEM167A, TMEM167B, TMEM178B, TMEM179B, TMEM200A, TMEM201, TMEM219, TMEM45A, TMEM47, TMEM64, TMEM97, TMPO, TMT1A, TMX4, TNFAIP3, TNFAIP8, TNFRSF10A, TNFRSF10B, TNFRSF11B, TNFRSF12A, TNFRSF19, TNFRSF21, TNFRSF9, TNIK, TNNT1, TNRC6C, TNS3, TOE1, TOM1, TOMM40, TOP1, TOP2A, TOPBP1, TOX2, TP53, TP53I3, TP53INP1, TP53INP2, TPP1, TPRG1L, TPST1, TPX2, TRA2B, TRAK1, TRAP1, TRAPPC6A, TRIB1, TRIB2, TRIB3, TRIM16, TRIM2, TRIM22, TRIM29, TRIM4, TRIM52, TRIM58, TRIM6, TRIM69, TRIM7, TRIM9, TRIOBP, TRIP13, TRIQK, TRMT6, TROAP, TRPC4, TRPS1, TRPV2, TSC2, TSC22D1, TSC22D3, TSEN2, TSHZ1, TSPAN11, TSPAN12, TSPAN14, TSPAN31, TSPAN5, TSR1, TTK, TTLL12, TTLL4, TTLL7, TUBA1A, TUBB2A, TUBB4B, TUBE1, TUBG1, TUBGCP3, TUFT1, TYMS, U2AF1, UAP1, UBA2, UBALD2, UBASH3B, UBE2C, UBE2D2, UBE2H, UBE2S, UBE2T, UBE2W, UBL3, UBTD1, UBXN2A, UCHL3, UCHL5, UCP2, UHRF1, UMPS, UNC5D, UNG, UNK, UPP1, UQCC1, URB2, URI1, USP1, USP3, USP34, USP53, UTP15, UTP25, UTP4, VAV3, VBP1, VCAN, VDR, VEGFC, VGLL4, VLDLR, VPS13B, VPS13C, VPS41, VRK1, VSNL1, VWA8, WARS1, WDR12, WDR19, WDR36, WDR4, WDR43, WDR45, WDR5, WDR54, WDR72, WDR74, WDR75, WDR76, WDR77, WIPF1, WNK4, WNT5A, WT1, WWTR1, XBP1, XG, XPC, XPOT, YEATS4, YIPF6, YPEL2, YPEL3, YPEL5, YRDC, ZBED11, ZBED3, ZBTB20, ZBTB4, ZC3H12C, ZCCHC24, ZEB2, ZFAND3, ZFP36L2, ZFP42, ZFP90, ZFYVE1, ZHX2, ZIC2, ZKSCAN1, ZMAT3, ZMYM1, ZMYND19, ZNF232, ZNF367, ZNF395, ZNF423, ZNF436, ZNF469, ZNF503, ZNF536, ZNF551, ZNF580, ZNF581, ZNF608, ZNF652, ZNF697, ZNF703, ZNF706, ZNF91, ZNRD2, ZSCAN18, ZSWIM8, ZWILCH, ZWINT

Column: mmc6.xlsx-Sheet1-Unnamed_2
Caption: of transfection with nontargeting siRNA and then treatment with DMSO. For probe lists, see **Table S5**  Table S5. List of 155 Probes, Related to Figure 5B
Genes (106): ACSL4, ALDH1L2, ANO3, ARIH2, ASNS, ATF3, ATF4, AUTS2, BCAT1, BLTP3A, BNIP3L, CAMTA2, CARS1, CBS, CCN1, CCNE2, CDC6, CEBPB, CEBPG, CHAC1, CHMP2B, CLIC4, CTDSP2, CTH, CTPS1, DCP2, DYNC1LI2, ECM2, FAM107B, FAM217B, FKBP2, FNDC3A, FST, GALNT10, GPC6, GPT2, GPX8, GRB10, GRSF1, GTPBP1, HERPUD1, HOXB9, IFT56, IGFBP3, ITGA4, ITPRID2, JDP2, KLF4, KLHL15, LDLRAD3, LIN28B, LONRF1, MAP1B, MAPK6, MBNL1, MCFD2, ME1, MID1IP1, MTHFD2, NR3C1, NT5DC3, NUB1, NUP98, NUPR1, PDE6D, PHGDH, PLEKHA3, PMAIP1, PPP2R1B, PSAT1, PSIP1, PSPH, PTPRG, RAB39B, RBPJ, RWDD1, SCML1, SESN2, SFXN1, SHMT2, SLC1A4, SLC1A5, SLC38A1, SLC7A1, SLC7A11, SRFBP1, STC2, STMN1, SYNM, TAF5L, TBC1D31, TBC1D5, TFAM, TGOLN2, TMF1, TRIB3, TUBE1, TWF1, VAMP3, VEGFA, VLDLR, XBP1, YARS1, YWHAH, ZFP69B, ZNF367

Column: mmc7.xlsx-Sheet1-Unnamed_2
Caption: levels at 16 h than at 6 h during vemurafenib treatment (Figure S5E and **Table S6**)  Table S6. List of 72 Probes (Figure S5E), Related to Figure 5
Genes (53): ALDH1L2, ARIH2, ASNS, ATF3, BCAT1, BLTP3A, BNIP3L, CAMTA2, CBS, CCN1, CCNE2, CDC6, CEBPB, CEBPG, CHAC1, CTDSP2, CTH, CTPS1, ECM2, FAM217B, FST, GPC6, GPT2, GPX8, IGFBP3, JDP2, KLF4, LIN28B, MAP1B, MTHFD2, NUPR1, PHGDH, PMAIP1, PSAT1, PSPH, RAB39B, RBPJ, SCML1, SESN2, SFXN1, SHMT2, SLC1A4, SLC38A1, SLC7A1, SLC7A11, STMN1, TBC1D31, TFAM, TRIB3, TUBE1, VLDLR, XBP1, ZNF367

Column: mmc4.xlsx-Sheet1-Unnamed_2
Caption: to suppress the transcriptional response in A375 cells deprived of glutamine (Figure S5B and **Table S3**)  Table S3. List of 2,130 Probes (Figure S5B), Related to Figure 5
Genes (1425): AAK1, AARS1, ABCC5, ABHD17C, ABHD3, ABITRAM, ABL2, ABRAXAS1, ACAP2, ACOX1, ACP5, ACTR5, ACVR2A, ADAM19, ADAMTS6, ADCY9, ADGRA3, ADGRE1, ADGRL2, ADM, ADPRM, ADRB2, AEN, AFF4, AGPS, AIRIM, AJAP1, AJUBA, AKAP12, AKR1C1, AKR1C3, ALDH1A3, ALDH1L2, ALDH3A2, ALDOC, ALS2, ALX1, AMMECR1, AMMECR1L, AMOTL2, ANKH, ANKRD10, ANKRD27, ANKRD9, ANLN, ANP32A, ANP32E, ANXA6, AP1S1, AP4E1, APAF1, APBB2, APEX1, APPBP2, ARAF, ARAP2, ARB2A, ARG2, ARHGEF2, ARL5B, ARL6IP5, ARLN, ARNT2, ARRDC3, ART3, ASAH2B, ASB13, ASB9, ASCC3, ASF1B, ASNS, ASPM, ATAD1, ATAD2B, ATF1, ATF3, ATF4, ATG101, ATG12, ATL3, ATP23, ATP2A2, ATP6V0A2, ATPAF1, ATXN7, AURKA, AVPI1, AZI2, B3GNT7, BACH1, BAMBI, BASP1, BAZ2B, BCAN, BCAT1, BCL2A1, BCL2L2, BCL6, BDNF, BEX2, BEX3, BEX4, BHLHE40, BICD1, BICD2, BIK, BIRC2, BIRC3, BIRC5, BKGD, BLTP3A, BLZF1, BMAL1, BMP2, BNIP1, BNIP3, BNIP3L, BORA, BORCS7, BRAF, BRAP, BRD3OS, BRD4, BRI3BP, BTAF1, BTBD19, BTBD3, BTG1, BTN3A2, C11orf96, C1GALT1, C1GALT1C1, C1orf198, C1orf21, C3orf52, C9orf85, CA9, CADPS2, CALHM2, CALU, CAMK2G, CAMSAP2, CAMTA2, CAPRIN2, CAPS, CARD10, CARS1, CASP2, CASP6, CAVIN3, CBR1, CBR3, CBS, CBX2, CCDC167, CCDC174, CCDC34, CCDC85B, CCL20, CCN1, CCN2, CCNA1, CCNA2, CCNB1, CCNB1IP1, CCNB2, CCND3, CCNE2, CCNF, CCNG2, CCNL1, CCNT1, CCNT2, CCPG1, CCSAP, CCSER2, CD274, CDC23, CDC37L1, CDC42EP4, CDC42SE1, CDC50A, CDC6, CDC7, CDC73, CDCA2, CDCA3, CDCA7, CDCA7L, CDCP1, CDK17, CDKN1C, CDKN2AIP, CDKN2C, CDO1, CDT1, CDV3, CEBPB, CEBPD, CEBPG, CENPF, CENPU, CEP70, CERK, CHAC1, CHAF1A, CHIC2, CHMP4C, CHRDL1, CHST1, CHST11, CHST12, CHST14, CIBAR1, CKAP2, CLCF1, CLEC2B, CLIC4, CLIP4, CLK1, CLK4, CMBL, CMTR2, CNKSR3, CNOT1, CNP, CNPY4, CNST, COL5A2, COL6A3, COQ10B, COQ8A, COTL1, CPA4, CPEB2, CPEB4, CPNE2, CPOX, CPPED1, CRCP, CREBRF, CREBZF, CREM, CROT, CRY1, CRYZ, CSF2, CSGALNACT1, CSGALNACT2, CSNK1E, CSNK1G3, CSRNP1, CSRP2, CT83, CTH, CTHRC1, CTTN, CTTNBP2NL, CWC22, CXCL2, CXCL3, CXCL8, CXXC5, CYLD, CYP1B1, CYP27B1, CYTH3, DAG1, DAGLB, DARS2, DBI, DBT, DCLK1, DCP2, DDIT3, DDR2, DDX21, DENND5B, DEPDC1B, DEPDC7, DERA, DHCR24, DHRS13, DHRS3, DHTKD1, DHX9, DIPK2A, DIS3, DIXDC1, DKK1, DKK3, DLC1, DLGAP5, DLX1, DMBT1, DMRT2, DMTF1, DNAJA1, DNAJB14, DNAJB2, DNAJB9, DNER, DNM1, DNTTIP1, DPP3, DPP8, DPY19L4, DPY30, DPYSL2, DPYSL3, DSCC1, DSN1, DTL, DUSP1, DUSP10, DUSP2, DUSP4, DUSP5, DYNC2I2, DYRK3, E2F7, EAF1, EBF1, ECI2, ECM2, EDNRB, EEA1, EEF2K, EEIG2, EFEMP1, EGFR, EGR1, EGR2, EGR3, EHBP1L1, EHD2, EIF1B, EIF2AK2, ELAVL1, ELL2, EMILIN1, EMP2, ENC1, ENO2, ENSA, ENTREP3, EPDR1, EPHA2, EPHA3, EPRS1, ERBB3, ERBIN, ERCC6L, ERGIC1, ERO1A, ERO1B, ERRFI1, ERVK3-1, ESM1, ESPL1, ETS1, ETS2, ETV6, EVI2A, EXOG, EXOSC4, EXOSC6, EYA1, EYA4, F2R, F2RL1, FAABTP, FABP7, FAM111A, FAM114A1, FAM13A, FAM13B, FAM162A, FAM168A, FAM199X, FAM204A, FAM20C, FAM217B, FAM241A, FAM24B, FAM43A, FAN1, FANCL, FASN, FBXO28, FBXO30, FBXO32, FBXO45, FBXO9, FCMR, FDFT1, FEM1B, FEM1C, FEN1, FGF13, FGF2, FHL2, FHOD1, FIGNL1, FJX1, FKBP4, FLI1, FNBP1, FOS, FOSL1, FOSL2, FOXM1, FOXN2, FRA10AC1, FRMD4A, FSCN1, FST, FTSJ1, FUS, FXYD3, FYRD1, FZD1, FZD2, GAA, GABARAPL1, GADD45A, GADD45B, GALNT11, GALNT14, GAMT, GAS2L1, GAS6, GAS7, GATA6, GATAD1, GATAD2B, GDA, GDAP1, GDF15, GEM, GEMIN4, GET1, GFPT1, GGNBP2, GGPS1, GINS1, GINS2, GINS4, GIT2, GJB3, GLA, GLCCI1, GLI3, GLIS2, GLS, GM2A, GMEB2, GMNN, GNAI2, GNE, GNPTAB, GOLGA3, GOLT1A, GOSR2, GOT1, GPATCH2, GPCPD1, GPN2, GPSM2, GPT2, GPX8, GRAMD1B, GRB10, GRK5, GRPEL2, GSPT2, GTPBP10, GTPBP2, GTSE1, GXYLT2, GYS1, H1-2, H2AC6, H2AX, H2AZ2, HADH, HAPLN1, HAPSTR1, HBEGF, HCFC1R1, HDAC9, HDHD5, HEG1, HELLS, HERPUD1, HEXIM1, HFE, HHAT, HIBCH, HILPDA, HIP1, HIPK3, HIVEP3, HMGB1, HMGB3, HMGCR, HMGN3, HMMR, HNMT, HNRNPA3, HNRNPDL, HNRNPLL, HOXA3, HOXA4, HOXA5, HOXB8, HOXB9, HOXC4, HPS6, HRH1, HSD17B7, HSPA14, HSPB1, HSPBAP1, HSPE1, HTRA1, HYAL2, HYCC1, HYLS1, ICAM1, ICE2, ICMT, ID1, IER2, IER5, IFI16, IFI6, IFIT3, IFRD1, IGFBP5, IGSF3, IKZF5, IL11, IL17RD, IL1A, IL1RAP, IL1RAPL1, IL24, IL33R, IL6, IL6R, IL6ST, IMPA2, INAVA, INCENP, INHBA, INPP1, INPP4B, INPP5A, INTS5, INTS6, INTS8, IRAK2, IRF1, IRF2BP2, IRS1, IRX3, ITCH, ITGA1, ITGA4, ITGB8, ITPRIP, JADE2, JAG1, JARID2, JMJD1C, JUN, JUNB, KANK2, KATNAL1, KBTBD6, KBTBD8, KCNG1, KDELR3, KDM6B, KDM7A, KHSRP, KIAA0930, KIAA2013, KIF11, KIF15, KIF20A, KIF3A, KIFC1, KIN, KLF10, KLF13, KLF3, KLF4, KLF5, KLF6, KLF7, KLHDC10, KLHL21, KLHL28, KLHL29, KPNA3, KPNA4, KPNB1, KRABD4, KRCC1, KRT14, KRT222, KRT7, LARP4, LARP4B, LARP6, LARS1, LASP1, LAT2, LATS2, LBR, LCN2, LETM2, LIF, LIG1, LIG4, LIMA1, LIMCH1, LIN7C, LIPA, LMNB1, LMNB2, LONRF3, LOXL4, LPAR3, LPAR6, LPCAT1, LPCAT2, LPCAT4, LRIF1, LRIG3, LRP6, LRP8, LRRC17, LRRC57, LSS, LTO1, LUC7L2, LURAP1L, LZTS2, MAB21L1, MAF, MAFF, MAFG, MAFK, MAGED1, MAK16, MAML3, MAN1A2, MANEA, MANEAL, MAP1B, MAP1LC3B, MAP2K6, MAP3K14, MAP4, MAPK8, MARCHF4, MARCKS, MARCKSL1, MARK3, MARVELD1, MAST4, MAT2A, MB21D2, MBD1, MBOAT7, MCAM, MCL1, MCM10, MCM2, MCM3, MCM4, MCM5, MDM4, MEA1, MEAK7, MED10, MED13L, MED14, MED25, MEGF9, MEIS2, MEN1, MEOX2, MET, METTL6, MGAT5, MICAL2, MIDN, MINDY3, MKI67, MLEC, MLKL, MLLT11, MMP1, MOB1A, MOK, MORN4, MOSMO, MOSPD1, MPI, MRPL23, MRPL44, MRPS25, MRPS30, MRTFB, MSH2, MSH6, MSI2, MSL1, MSL2, MSRB1, MT-ND6, MTCH2, MTHFD2, MTMR11, MTMR4, MTO1, MTPAP, MTX3, MXD1, MXI1, MYC, MYH10, MYLK, MYNN, MYO5B, MYSM1, N4BP1, NABP1, NAMPT, NARF, NASP, NAT9, NAV3, NCAPH, NCOA7, NDC1, NDFIP1, NDN, NDRG3, NDUFAF4, NDUFB10, NECAP1, NEDD4, NEDD4L, NEDD9, NEFL, NEIL3, NEK2, NES, NETO2, NF1, NFATC2IP, NFE2L2, NFIL3, NFIX, NFKBIA, NFKBIE, NFX1, NFXL1, NGRN, NIBAN1, NIFK, NIN, NIP7, NLE1, NME4, NMU, NNMT, NOC3L, NOCT, NOL3, NOL4L, NPC1, NR2F1, NR3C1, NR4A1, NREP, NRM, NRN1, NRP1, NSDHL, NSFL1C, NSUN6, NT5DC1, NT5DC2, NT5E, NTHL1, NTN4, NUCKS1, NUDT5, NUF2, NUFIP1, NUFIP2, NUMA1, NUP58, NUP85, NUPR1, NUSAP1, OAF, OARD1, OAS1, OAS3, OAZ2, OBSL1, OCA2, OCEL1, ODC1, ODF2, ODR4, OGFR, OPA3, ORC1, ORC5, OSBPL3, OSBPL6, OXR1, P4HA1, P4HA2, PABIR2, PABPC1L, PACSIN3, PAFAH1B1, PAFAH1B3, PAGR1, PAK1IP1, PALLD, PARD6B, PARP1, PARP6, PATZ1, PAWR, PBK, PBX1, PBXIP1, PCBP2, PCDHB2, PCDHB5, PCLAF, PCNA, PCYOX1, PDCL, PDE1C, PDE4B, PDE4D, PDGFA, PDK3, PDK4, PDS5A, PDZD2, PER2, PFKFB3, PGGT1B, PGM1, PGP, PGPEP1, PHB1, PHF10, PHF19, PHF20L1, PHGDH, PHLDA1, PHLDB3, PHTF1, PI15, PIBF1, PIGL, PIK3R2, PIM2, PIMREG, PIP5K1A, PKIB, PLA2G12A, PLAUR, PLCXD2, PLD6, PLEKHA3, PLP1, PLRG1, PLS3, PLXNA1, PMAIP1, PMS1, PNISR, PNKD, PNO1, PODXL, POFUT4, POLD1, POLD3, POLE2, POLR3D, POMGNT2, POU2F1, PPARG, PPCDC, PPIH, PPIL4, PPM1B, PPM1F, PPP1R15A, PPP1R15B, PPP1R1C, PPP1R21, PPP2R1A, PPP3CB, PPP4R3B, PPTC7, PRAME, PRC1, PRDX1, PRKAA1, PRKAB1, PRKACB, PRKAR2B, PRKCE, PRMT2, PROSER1, PROSER2, PRPS2, PRR11, PRRC1, PRRX1, PRSS23, PRUNE1, PSAT1, PSMA2, PSMB6, PSMD11, PSPH, PSRC1, PTBP3, PTCH1, PTGES, PTGFRN, PTHLH, PTPRJ, PTTG1, PTX3, PUM3, PVR, PXDC1, PXYLP1, PYCR1, R3HCC1L, RAB18, RAB20, RAB27B, RAB38, RAB39B, RAB3GAP1, RAD18, RAD51, RALGDS, RALGPS2, RAP2A, RAPH1, RASA3, RASAL2, RASSF1, RASSF7, RBBP4, RBBP6, RBCK1, RBFOX2, RBM18, RBM33, RBM39, RBM8A, RBMS2, RCAN1, RCAN3, RCHY1, RCL1, REEP5, RER1, RERE, RETREG2, RFC4, RFC5, RFX7, RGS19, RHBDD1, RHOB, RHPN2, RILPL1, RIMKLB, RIN2, RIOK1, RIOK3, RIOX1, RIT1, RLIG1, RLIM, RNF19A, RNF26, RNF41, RNMT, ROBO4, RP9, RPA1, RPL31, RPP25, RPRD1A, RPS15A, RRAS, RRP15, RSRC2, RUNX3, RYBP, RYK, S100A4, S100B, S100P, SAC3D1, SACK1D, SALL1, SAMD4A, SAP30L, SAPCD2, SARNP, SAT1, SAV1, SBNO1, SCAF11, SCAND3, SCD, SCG5, SCO2, SCRN3, SDC1, SDC2, SDC4, SDE2, SDSL, SEC24A, SELENOI, SEMA7A, SENP5, SEPHS1, SEPSECS, SEPTIN8, SERPINA3, SERPINB8, SERPINE1, SERTAD1, SERTAD2, SESN2, SETDB2, SETX, SF3A3, SFRP1, SFXN1, SFXN3, SGMS2, SGO2, SGPL1, SGTB, SH2D2A, SH3BGRL, SH3RF1, SH3TC1, SHCBP1, SHISA2, SHMT1, SHMT2, SHOX2, SHROOM2, SIRPA, SIX1, SKP1, SKP2, SLBP, SLC16A6, SLC19A1, SLC19A2, SLC1A1, SLC1A4, SLC1A5, SLC22A15, SLC25A1, SLC25A25, SLC25A38, SLC25A45, SLC26A2, SLC2A4RG, SLC30A1, SLC31A1, SLC35F3, SLC35F5, SLC35G2, SLC38A1, SLC38A9, SLC39A10, SLC39A14, SLC39A9, SLC3A2, SLC4A7, SLC61A1, SLC6A6, SLC7A1, SLC7A11, SLC7A5, SLCO4A1, SLF2, SLFN5, SLIT2, SLU7, SMARCA2, SMARCD2, SMARCE1, SMIM3, SNAPC1, SNCA, SNRNP25, SNTB2, SNX1, SNX10, SNX11, SNX24, SNX9, SOAT1, SOBP, SOCS2, SOS1, SOWAHC, SOX11, SOX2, SOX4, SOX5, SPA17, SPAG5, SPARC, SPATS2L, SPC24, SPC25, SPHK1, SPIN3, SPP1, SPRY2, SRA1, SREBF1, SRFBP1, SRGAP1, SRI, SRRT, SRSF6, SRSF7, SS18, SSUH2, SSX1, SSX3, ST3GAL1, ST3GAL5, ST6GALNAC3, ST8SIA4, STARD13, STC1, STC2, STEAP3, STK40, STMN1, STOML1, SUDS3, SUMF1, SUMO2, SUMO3, SUMO4, SUOX, SWAP70, SYNE1, SYNGR1, SYNJ1, SYNJ2, SYNM, SYS1, SYT1, TAC1, TACC3, TAF13, TAF1A, TAGLN3, TANC2, TARBP1, TASOR, TBC1D15, TBX3, TCEA1, TCF12, TCF4, TENT5A, TES, TFAP2B, TFDP1, TFPI, THAP11, THOP1, THUMPD3, TIA1, TIMM23, TIMM44, TIMM9, TIMP2, TIMP3, TIPARP, TJP1, TLCD5, TLE4, TMCC3, TMEM107, TMEM117, TMEM14A, TMEM161B, TMEM167B, TMEM248, TMEM268, TMEM41B, TMEM45A, TMEM97, TMF1, TMPO, TMTC2, TMTC3, TMX4, TNFAIP3, TNFAIP8, TNFRSF10B, TNFRSF12A, TNFRSF19, TNFRSF21, TNFSF9, TNS3, TOB1, TOM1L1, TP53RK, TPGS2, TPM1, TPST1, TRAK1, TRAK2, TRAPPC13, TRAPPC2, TRIB1, TRIB2, TRIB3, TRIM25, TRIM28, TRIM4, TRIM8, TRIO, TRIP12, TRMT11, TRMT6, TRNT1, TSC22D2, TSC22D3, TSEN15, TSHZ1, TSLIG2, TSLP, TSPAN12, TSPAN14, TST, TTC14, TTC17, TTC8, TTK, TUBB, TUBB3, TUBB4B, TUBB6, TUBE1, TUFT1, TXNL4B, TXNRD1, TYMS, TYW5, U2AF1, U2AF1L4, U2SURP, UAP1, UBE2H, UBE2T, UBE2W, UBE4B, UBLCP1, UBXN2A, UFM1, UGCG, UGGT2, UNG, UPP1, USP36, USP38, USP43, USP53, UTP15, UTP23, UTP25, UXS1, VAMP4, VAMP7, VANGL1, VCP, VCPKMT, VEGFA, VEGFC, VEZF1, VGF, VPS26B, VSNL1, VWA5A, WARS1, WASHC4, WDR35, WDR36, WDR43, WDR45, WDR5B, WDR73, WHR1, WIPI1, WNT5A, WNT9A, WTAP, WWP2, XBP1, XIAP, XPOT, YARS1, YIPF4, YJU2B, YOD1, YPEL5, YRDC, YTHDC1, YY1, ZBED11, ZBED8, ZBED8L, ZBTB10, ZBTB21, ZBTB38, ZBTB43, ZBTB48, ZBTB49, ZC3H12C, ZC3H8, ZC3HAV1, ZC3HAV1L, ZCCHC24, ZCCHC7, ZCCHC8, ZFAND2A, ZFAND3, ZFP36, ZFP36L1, ZFP36L2, ZFP42, ZFP64, ZFP69B, ZFPM2, ZFYVE21, ZIC1, ZIC2, ZMYM1, ZMYM5, ZNF12, ZNF121, ZNF136, ZNF140, ZNF202, ZNF222, ZNF264, ZNF267, ZNF268, ZNF274, ZNF343, ZNF395, ZNF419, ZNF420, ZNF426, ZNF506, ZNF518A, ZNF529, ZNF550, ZNF557, ZNF558, ZNF561, ZNF562, ZNF569, ZNF595, ZNF598, ZNF622, ZNF641, ZNF655, ZNF669, ZNF700, ZNF721, ZNF75A, ZNF791, ZNF800, ZNF829, ZNF844, ZNF91, ZNF93, ZNHIT6, ZNRD2, ZPR1, ZSCAN5A, ZWINT, ZXDB
